Source: Rummagene, which extracts columns of genes from supplementary tables. Genes are given as human symbols even where the study used another organism, and not in the table's order.

Genes (5): CDKN1A, CXCL8, ERGIC3, IL6, LAMC2
Column: peerj-10-13369-s001.xlsx-Sheet1-gene_1
Caption: Raw data of validation of RNA-Seq data by Q-RT-PCR  Click here for additional data file

Paper: PMC9121864
